Paper: PMC6036718
Source: Rummagene, which extracts columns of genes from supplementary tables. Genes are given as human symbols even where the study used another organism, and not in the table's order.

Column: jcav09p2374.nxml--Unnamed_0
Caption: CRC. We identified a total of 361 patients with CRC in TCGA database, including **2**  Univariate Cox proportional hazards analysis of NOTCH gene expression and overall survival (TCGA) or relapse free survival (GSE39582) for patients with colorectal cancerFactorNOTCH1NOTCH2NOTCH3NOTCH4JAG1JAG2DLL1DLL3DLL4
Genes (9): NOTCH1 NOTCH2 DLL1 NOTCH4 DLL4 NOTCH3 JAG2 DLL3 JAG1
